Gene lists read by software from the paper's tables and supplementary files (Rummagene). Names were converted to human gene symbols, whatever the organism studied; row order is not kept.

Genes (8): HLA-E, HLA-F, HLA-G, TNFRSF10B, TNFSF10, ULBP1, ULBP2, ULBP3
Column: 13045_2024_1604_MOESM1_ESM.pdf-9-A-ABC; 13045_2024_1604_MOESM1_ESM.pdf-9-HLA-ABC; 13045_2024_1604_MOESM1_ESM.pdf-12-Unnamed_8

Paper: PMC11406742
